Source: Rummagene, which extracts columns of genes from supplementary tables. Genes are given as human symbols even where the study used another organism, and not in the table's order.

Genes (250): TLR9, LDHA, IGF1R, FAAH, GRK6, CASP8, CES1, CYP2C19, ADRA2A, HSD11B1, GRIN1, PNP, RIPK2, S1PR2, MMP13, FABP1, ACE, HTR5A, DRD4, S1PR3, CA5B, PTGS1, S1PR5, CYP1A2, CA13, ZAP70, ADORA2B, CSNK2A1, CHRM2, MAOB, NNMT, RAD1, KDR, CYP19A1, PTGFR, CTNNB1, MCL1, ACHE, P2RY2, HSD17B2, PLAT, S1PR1, ESR1, RAPGEF3, PTPN7, HDAC1, KCNK2, MMP14, HTR2C, GRIA2, ATIC, FTO, PTK2B, PTPN22, HDAC3, ITGB6, CHRNA4, APP, GRM4, CTSG, TBXAS1, ALOX5, ATG7, PTPN1, XDH, CMA1, ERBB2, S1PR4, MIF, PTK2, TUBA1A, GLO1, CHRM3, CA9, MMP3, HTR1E, CTSK, HDAC2, AKR1C3, NOS1, AGTR1, DRD5, IDH1, CYP3A4, CYP3A5, APOBEC3G, CASP1, ACP1, DPP4, SENP7, NR2F2, CCR2, HCAR2, CPA1, SIRT2, PTPN2, ADRA2C, CHRFAM7A, ENPP1, THRA, SENP2, MMP7, ALPL, MYC, ITGB5, CASP9, CTSL, ITGB3, CES2, APOBEC3A, CHRM5, MAPK9, FYN, ELANE, TNFRSF1A, FOLH1, SRC, FDPS, TUBB2B, CA1, AKR1B1, ECE1, CYP2C9, NR1I2, NOS3, HNF4A, MAPK8, PTPRC, GSK3B, HTR3A, PNMT, RELA, EGFR, ABL1, THRB, PLA2G2A, PRSS2, PPARD, CPA2, GALR3, MMP8, F2, QPCT, PARP1, CA12, ADRA2B, RAD51, PTGES, HDAC4, HRH3, DHFR, CNR2, NR3C1, CYP3A43, ADORA1, CASP3, PRKACA, EPHX2, NOS2, ITGA2B, TLR7, CA5A, P2RY1, ARF6, MMP2, CPA4, MGLL, DRD2, GPR35, PLA2G1B, DNMT1, ADORA2A, CDC25B, MMP1, DPP9, CA4, HTR2A, DPP7, CHRM4, PTPRB, DYRK1A, CDK5R1, ANPEP, TCF4, HDAC6, DPP8, PLAU, SIRT1, HSD17B3, CACNA1H, RORA, AR, HTR4, CYP2D6, EGLN1, CA6, CA14, P2RY6, APEX1, ALOX15, RAC1, DUSP3, NT5E, PLIN1, NR2E3, PLK1, SYK, AHR, CHRNA7, HRH1, CYP17A1, SMO, P2RY12, ORAI2, PTGER2, TAAR1, CDK5, ITGAV, IL1R1, P2RX2, PLIN5, ACE2, BTN3A1, ABCG2, SIGMAR1, ITGA1, BCL2A1, MAOA, CHRM1, LIPE, CNR1, PTGS2, P2RX3, NPY5R, MMP9, HDAC8, FDFT1, CYP3A7, GRM2, CA2, MMP12, HMGCR, RPS6KA3, PIK3C3, MGAM, CA7, MME, GSK3A, PIN1, CTDSP1
Column: pone.0363655.s002.xlsx-S2_File-Gene_symbol

Paper: PMC13805850
